Paper: PMC9978323 (part 1 of 4)
Source: Rummagene, which extracts columns of genes from supplementary tables. Genes are given as human symbols even where the study used another organism, and not in the table's order.

Column: mmc2.xlsx-Supp_Table_1-Unnamed_12
Caption: Supplementary material Additional tables comprising significant genes from the different analyses
Genes (119): ABAT, ACTR1B, ADGRA2, ADORA2A, ADRB3, AFF3, ANKRD23, ANKRD36, ANKRD36B, ANKRD39, ASB13, ASH2L, ASIC2, BAG4, BCR, BRF2, C17orf75, C22orf15, C2orf15, C2orf92, CABIN1, CARHSP1, CDK5R1, CHCHD10, CNGA3, CNNM3, COA5, COPRS, COX5B, CRACDL, DDHD2, DDT, DDTL, DERL3, DRICH1, EGFR, EIF4EBP1, EIF5B, ERLIN2, FAHD2B, FAM178B, FGFR1, GDI2, GGT1, GGT5, GGTLC2, GNAZ, GOT1L1, GRIN2A, GSTT2, GSTT2B, GSTT4, GUCD1, HAPSTR1, IGLL1, IGLL5, INPP4A, LETM2, LIPT1, LOC391322, LONRF2, LRRC37B, LRRC75B, LSM1, LYG1, LYG2, METTL22, MGAT4A, MIF, MITD1, MMP11, MRPL30, MYO1D, NSD3, PLPBP, PLPP5, PMM2, PPM1F, PRAME, PSMD11, RAB11FIP1, RAB36, REV1, RGL4, RHBDL3, RHOT1, RSPH14, SEC61G, SEMA4C, SLC2A11, SMARCB1, SNRPD3, SPACA3, SPECC1L, STAR, SUSD2, SUZ12, TASOR2, TMEM114, TMEM131, TMEM186, TMEM98, TOP3B, TSGA10, TXNDC9, UNC50, UPB1, USP7, UTP6, VPREB1, VPREB3, VSTM2A, VWA3B, ZAP70, ZNF207, ZNF280A, ZNF280B, ZNF70, ZNF703

Column: mmc2.xlsx-Supp_Table_1-Unnamed_13
Caption: Supplementary material Additional tables comprising significant genes from the different analyses
Genes (518): ABHD14A, ABHD14A-ACY1, ABHD14B, ABHD17A, ABHD5, ABHD6, ACAA1, ACKR2, ACOX2, ACTR8, ACVR2B, ACY1, ADAMTS9, ADAMTSL5, ADAT3, ALAS1, ALPK2, ALS2CL, AMH, AMIGO3, AMT, ANKRD24, ANO10, AP3D1, APBA3, APC2, APEH, APPL1, ARF4, ARHGEF3, ARID3A, ARIH2, ARL13B, ARL6IP5, ARPP21, ASB14, ATCAY, ATP5F1D, ATP8B3, ATRIP, ATXN7, AZU1, BAP1, BSG, BSN, BTBD2, C19orf25, C2CD4C, C3orf18, C3orf38, C3orf49, C3orf62, CACNA1D, CACNA2D2, CACNA2D3, CACTIN, CADM2, CADPS, CAMKV, CAMP, CBARP, CCBE1, CCDC12, CCDC13, CCDC51, CCDC66, CCDC71, CCK, CCR1, CCR2, CCR3, CCR4, CCR5, CCR8, CCR9, CCRL2, CDC25A, CDC34, CDCP1, CDHR4, CELF5, CELSR3, CEP15, CFAP20DC, CFD, CGGBP1, CHAF1A, CHDH, CHMP2B, CIMAP1D, CIMIP7, CIRBP, CISH, CLASP2, CLEC3B, CMTM6, CMTM7, CMTM8, CNOT10, CNTN3, COL7A1, CPLX4, CREB3L3, CRIPTO, CRTAP, CSNK1G2, CSPG5, CSRNP1, CTDSPL, CTNNB1, CX3CR1, CXCR6, CYB561D2, CYP8B1, DAG1, DALRD3, DAPK3, DAZAP1, DCAF1, DCLK3, DCP1A, DENND6A, DHFR2, DHX30, DIRAS1, DLEC1, DNAH1, DNAH12, DNASE1L3, DOCK3, DOHH, DOT1L, DPP9, DUSP7, DYNC1LI1, EBI3, EBLN2, EEF2, EFNA2, EIF1B, EIF4E3, ELANE, ELP6, ENTPD3, EOGT, EPHA3, EPM2AIP1, ERC2, EXOG, EXOSC7, FAM107A, FAM174C, FAM3D, FBXL2, FBXW12, FEZF2, FGF22, FHIT, FLNB, FOXP1, FRG2C, FRMD4B, FSD1, FSTL3, FYCO1, FZR1, GADD45B, GAMT, GASK1A, GBE1, GIPC3, GLB1, GLT8D1, GLYCTK, GMPPB, GNA11, GNA15, GNAI2, GNAT1, GNG7, GNL3, GOLGA4, GORASP1, GPD1L, GPR27, GPR62, GPX1, GRIN3B, GRM2, GRP, GXYLT2, GZMM, HCN2, HDGFL2, HEMK1, HESX1, HHATL, HIGD1A, HMG20B, HTR1F, HYAL1, HYAL2, HYAL3, IFRD2, IHO1, IL17RB, IL17RD, IMPDH2, INKA1, IP6K1, IP6K2, IQCF1, IQCF2, IQCF3, IQCF5, IQCF6, ITGA9, ITIH1, ITIH3, ITIH4, IZUMO4, JSRP1, KBTBD8, KCTD6, KIAA1143, KIF15, KIF9, KISS1R, KLF16, KLHDC8B, KLHL18, KLHL40, KRABD1, LAMB2, LARS2, LIMD1, LINGO3, LMAN1, LMNB2, LMOD3, LRG1, LRIG1, LRP1B, LRRC2, LRRFIP2, LRTM1, LSM7, LSMEM2, LTF, LYZL4, LZTFL1, MADCAM1, MAGI1, MALT1, MANF, MAP2K2, MAP4, MAPKAPK3, MATK, MBD3, MED16, MEX3D, MFSD12, MIDN, MIER2, MISP, MITF, MKNK2, MLH1, MOB3A, MOBP, MON1A, MPND, MRPL54, MST1, MST1R, MUSTN1, MYD88, MYDGF, MYL3, MYRIP, NBEAL2, NCKIPSD, NCLN, NDUFAF3, NDUFS7, NEDD4L, NEK4, NFIC, NICN1, NISCH, NKTR, NME6, NMRK2, NPRL2, NT5DC2, OAZ1, ONECUT3, OR4F17, OSBPL10, OXSR1, P4HTM, PALM, PARP3, PBRM1, PCBP4, PCSK4, PDCD6IP, PDE12, PDHB, PDZRN3, PEAK3, PFKFB4, PHF7, PIAS4, PIP5K1C, PLCD1, PLEKHJ1, PLIN4, PLIN5, PLK5, PLPP2, PLPPR3, PLXNB1, PMAIP1, POC1A, POLRMT, POMGNT2, POU1F1, PPM1M, PPP4R2, PRICKLE2, PRKAR2A, PRKCD, PROK2, PROS1, PRSS50, PRSS57, PRTN3, PSMD6, PTBP1, PTH1R, PTPN23, PTPRG, PXK, QRICH1, R3HDM4, RAD51B, RAD54L2, RASSF1, RAX, RAX2, RBM15B, RBM5, RBM6, REEP6, REXO1, RFT1, RHOA, RNF123, RNF126, ROBO1, ROBO2, RPL14, RPL29, RPP14, RPS15, RPSA, RRP9, RTP3, RYBP, S1PR4, SACM1L, SCAMP4, SCAP, SCN10A, SCN11A, SCN5A, SEC11C, SEC22C, SELENOK, SEMA3B, SEMA3F, SEMA3G, SEMA6B, SETD2, SF3A2, SFMBT1, SGTA, SH3GL1, SHC2, SHD, SHISA5, SHQ1, SIRT6, SLC22A13, SLC22A14, SLC25A20, SLC25A26, SLC25A38, SLC26A6, SLC38A3, SLC39A3, SLC6A20, SLMAP, SMARCC1, SMIM24, SNRK, SNTN, SPATA12, SPCS1, SPINK8, SPMAP2, SPPL2B, SS18L2, STAB1, STAC, STAP2, STIMATE, STIMATE-MUSTN1, STK11, STX19, SUCLG2, SUSD5, SYNPR, TAFA1, TAFA4, TASOR, TBXA2R, TCAIM, TCF3, TCTA, TEKTIP1, TEX264, TGM4, THOC7, THOP1, TIMM13, TIPE1, TJP3, TKT, TLE2, TLE5, TLE6, TLR9, TMA7, TMEM115, TMEM158, TMEM259, TMEM42, TMEM89, TMF1, TMIE, TMIGD2, TMPPE, TMPRSS9, TNNC1, TOPAZ1, TPGS1, TRAIP, TRAK1, TRANK1, TREX1, TRIM71, TTC21A, TUSC2, TWF2, UBA3, UBA7, UBP1, UBXN6, UCN2, ULK4, UQCC5, UQCR11, UQCRC1, USP19, USP4, VGLL3, VILL, VIPR1, WDR18, WDR48, WDR6, WDR82, WNT5A, WWOX, XCR1, XIRP1, XYLB, YJU2, ZBTB47, ZBTB7A, ZDHHC3, ZFR2, ZKSCAN7, ZMYND10, ZNF197, ZNF35, ZNF445, ZNF501, ZNF502, ZNF532, ZNF554, ZNF555, ZNF556, ZNF57, ZNF589, ZNF619, ZNF620, ZNF621, ZNF654, ZNF660, ZNF662, ZNF717, ZNF77, ZNF852, ZNF860

Column: mmc2.xlsx-Supp_Table_1-Unnamed_18
Caption: Supplementary material Additional tables comprising significant genes from the different analyses
Genes (22): ADAMTS20, ALDOC, ANK1, BLTP2, DYRK4, FAM222B, FOXN1, KAT6A, NEK8, PIGS, PROCA1, RAB34, RAD51AP1, RPL23A, RSKR, SDF2, SLC13A2, SPAG5, SUPT6H, TLCD1, TRAF4, UNC119

Column: mmc2.xlsx-Supp_Table_1-Unnamed_19
Caption: Supplementary material Additional tables comprising significant genes from the different analyses
Genes (1931): A3GALT2, AADACL3, AADACL4, AADAT, ABCA4, ABCB10, ABCD3, ABL2, ACADM, ACBD3, ACBD6, ACKR1, ACOT11, ACP6, ACR, ACSL1, ACTA1, ACTL8, ADAM15, ADAM28, ADAM29, ADAM30, ADAM7, ADAMDEC1, ADAMTS4, ADAMTSL4, ADAR, ADCY10, ADGRB2, ADGRL2, ADGRL4, ADIPOR1, ADM2, ADORA1, ADORA3, ADPRS, ADRA1A, AGA, AGBL4, AGL, AGMAT, AGO1, AGO3, AGO4, AGT, AGTRAP, AHCYL1, AHDC1, AIDA, AIM2, AIRIM, AK2, AK4, AK5, AKIRIN1, AKNAD1, AKR1A1, AKR7A2, AKR7A3, AKR7L, ALDH4A1, ALDH9A1, ALG12, ALG14, ALG6, ALPL, ALX3, AMIGO1, AMPD1, AMPD2, AMY1A, AMY1B, AMY1C, AMY2A, AMY2B, ANGEL2, ANGPTL1, ANGPTL3, ANKRD13C, ANKRD34A, ANKRD35, ANKRD37, ANKRD45, ANP32E, ANXA10, ANXA9, AP4B1, APCS, APH1A, APOA2, APOBEC4, AQP10, ARF1, ARHGAP29, ARHGAP30, ARHGEF10L, ARHGEF11, ARHGEF19, ARHGEF2, ARID1A, ARL8A, ARMH1, ARNT, ARPC5, ARSA, ARTN, ARV1, ASAH1, ASAP3, ASB17, ASB5, ASCL5, ASH1L, ASPM, ASTN1, ATF3, ATF6, ATG4C, ATP13A2, ATP1A1, ATP1A2, ATP1A4, ATP1B1, ATP2B4, ATP5IF1, ATP5PB, ATP6V0B, ATP6V1B2, ATP6V1G3, ATP8B2, ATPAF1, ATXN7L2, AUNIP, AVPR1B, AXDND1, AZIN2, B3GALT2, B4GALT2, B4GALT3, BARHL2, BATF3, BCAN, BCAR3, BCAS2, BCL10, BCL2L15, BCL9, BEND5, BEST4, BGLAP, BIN3, BLACAT1, BLZF1, BMP1, BMP8A, BMP8B, BNIP3L, BNIPL, BOLA1, BPNT1, BRD1, BRDT, BRINP2, BRINP3, BROX, BSDC1, BSND, BTBD19, BTBD8, BTF3L4, BTG2, C1QA, C1QB, C1QC, C1orf105, C1orf115, C1orf116, C1orf122, C1orf141, C1orf146, C1orf162, C1orf167, C1orf185, C1orf198, C1orf21, C1orf210, C1orf216, C1orf226, C1orf35, C1orf50, C1orf52, C1orf53, C1orf54, C1orf56, C1orf74, C1orf87, C1orf94, C2CD4D, C4BPA, C4BPB, C8A, C8B, C8orf58, CA14, CACHD1, CACNA1E, CACNA1S, CACYBP, CADM3, CAMK1G, CAMK2N1, CAMSAP2, CAP1, CAPN2, CAPN8, CAPN9, CAPZA1, CAPZB, CASP3, CASP9, CASQ1, CASQ2, CATSPER4, CBR4, CC2D1B, CCAR2, CCDC110, CCDC163, CCDC17, CCDC18, CCDC181, CCDC185, CCDC190, CCDC24, CCDC25, CCDC28B, CCDC30, CCN1, CCSAP, CCT3, CD101, CD160, CD164L2, CD1A, CD1B, CD1C, CD1D, CD1E, CD2, CD244, CD247, CD34, CD46, CD48, CD52, CD53, CD55, CD58, CD5L, CD84, CDA, CDC14A, CDC20, CDC42, CDC42BPA, CDC42SE1, CDC7, CDC73, CDCA2, CDCA8, CDCP2, CDK18, CDKN2AIP, CDKN2C, CELA2A, CELA2B, CELA3A, CELA3B, CELF3, CELSR2, CENPF, CENPL, CENPU, CEP350, CEP44, CEP85, CEPT1, CERS2, CFAP107, CFAP126, CFAP141, CFAP144, CFAP276, CFAP45, CFAP57, CFAP96, CFAP97, CFH, CFHR1, CFHR2, CFHR3, CFHR4, CFHR5, CGN, CHD1L, CHI3L1, CHI3L2, CHIA, CHIT1, CHKB, CHMP7, CHRNA2, CHRNB2, CHTOP, CIART, CIMAP1B, CIMAP2, CIMAP3, CITED4, CKS1B, CLCA1, CLCA2, CLCA4, CLCC1, CLCN3, CLCN6, CLCNKA, CLCNKB, CLDN19, CLDN22, CLDN24, CLIC4, CLK2, CLSPN, CLU, CMPK1, CNIH3, CNIH4, CNKSR1, CNN3, CNOT7, CNR2, CNTN2, COA7, COG2, COL11A1, COL16A1, COL24A1, COL8A2, COL9A2, COLGALT2, COP1, COPA, COQ8A, CPLANE2, CPT1B, CPT2, CR1, CR1L, CR2, CRABP2, CRB1, CRCT1, CREB3L4, CREG1, CRELD2, CRNN, CROCC, CRP, CRTC2, CRYBG2, CRYZ, CSDE1, CSF1, CSF3R, CSGALNACT1, CSMD2, CSRP1, CTBS, CTH, CTPS1, CTRC, CTSE, CTSK, CTSS, CTTNBP2NL, CYB561D1, CYB5R1, CYB5R5, CYP2J2, CYP4A11, CYP4A22, CYP4B1, CYP4V2, CYP4X1, CYP4Z1, CZIB, DAB1, DAP3, DARS2, DBT, DCAF6, DCAF8, DCDC2B, DCLRE1B, DCST1, DCST2, DCTD, DCTN6, DDAH1, DDI2, DDOST, DDR2, DDX20, DDX59, DDX60, DDX60L, DEDD, DEGS1, DENND1B, DENND2C, DENND2D, DENND4B, DENND6B, DEPDC1, DHCR24, DHDDS, DHRS3, DHX9, DIO1, DIPK1A, DIRAS3, DISC1, DISP1, DLGAP3, DMAP1, DMBX1, DMRTA2, DMRTB1, DMTN, DNAH14, DNAI3, DNAI4, DNAJB4, DNAJC16, DNAJC6, DNAJC8, DNALI1, DNASE2B, DNM3, DNTTIP2, DOCK5, DOCK7, DOK2, DPH2, DPH5, DPM3, DPT, DPYD, DPYSL2, DR1, DRAM2, DSTYK, DTL, DUSP10, DUSP12, DUSP23, DUSP4, DYNLT4, DYNLT5, DYRK3, E2F2, EBF2, EBNA1BP2, ECE1, ECHDC2, ECM1, EDEM3, EDN2, EEIG2, EFCAB14, EFCAB7, EFHD2, EFNA1, EFNA3, EFNA4, EGLN1, EGR3, EIF2B3, EIF2D, EIF3I, EIF4G3, ELAPOR1, ELAVL4, ELF3, ELK4, ELOA, ELOVL1, ELP3, EMC1, ENAH, ENPP6, ENSA, ENTPD4, ENTREP3, EPB41, EPHA10, EPHA2, EPHA8, EPHB2, EPHX1, EPHX2, EPHX4, EPRS1, EPS15, EPS8L3, ERI3, ERICH3, ERMAP, ESCO2, ESRRG, ETNK2, ETV3, ETV3L, EVA1B, EVI5, EXO5, EXOC8, EXTL1, EXTL2, EXTL3, EYA3, F11, F11R, F13B, F3, F5, FAAH, FABP3, FAF1, FAM110D, FAM131C, FAM149A, FAM151A, FAM163A, FAM167B, FAM177B, FAM20B, FAM229A, FAM43B, FAM76A, FAM78B, FAM89A, FASLG, FAT1, FBLIM1, FBXO16, FBXO28, FBXO42, FBXO8, FCAMR, FCER1A, FCER1G, FCGR1A, FCGR2A, FCGR2B, FCGR2C, FCGR3A, FCGR3B, FCMR, FCN3, FCRL1, FCRL2, FCRL3, FCRL4, FCRL5, FCRL6, FCRLA, FCRLB, FDPS, FGF17, FGF20, FGGY, FGL1, FGR, FHAD1, FHIP2B, FHL3, FIRRM, FLAD1, FLG, FLG2, FLVCR1, FMO1, FMO2, FMO3, FMO4, FMO5, FMOD, FNBP1L, FNDC5, FNDC7, FOXD2, FOXD3, FOXE3, FOXJ3, FOXO6, FPGT, FPGT-TNNI3K, FRG1, FRG2, FRRS1, FSAF1, FUBP1, FUCA1, FYB2, FZD3, G0S2, GABPB2, GADD45A, GALE, GALNT2, GALNT7, GALNTL6, GARIN4, GATAD2B, GBA1, GBP1, GBP2, GBP3, GBP4, GBP5, GBP6, GBP7, GCLM, GDAP2, GFI1, GFRA2, GIPC2, GJA4, GJA5, GJA8, GJA9, GJB3, GJB4, GJB5, GJC2, GLIS1, GLMN, GLMP, GLRA3, GLRX2, GLUL, GMEB1, GNAI3, GNAT2, GNG12, GNG5, GNL2, GNPAT, GNRH1, GOLPH3L, GOLT1A, GON4L, GORAB, GPA33, GPATCH2, GPATCH3, GPATCH4, GPBP1L1, GPHRA, GPHRB, GPM6A, GPN2, GPR161, GPR25, GPR3, GPR37L1, GPR52, GPR61, GPR88, GPSM2, GPX7, GRHL3, GRIK3, GSR, GSTM1, GSTM2, GSTM3, GSTM4, GSTM5, GTF2B, GTF2E2, GUCA2A, GUCA2B, GUK1, H2AC18, H2AC20, H2AC21, H2AC25, H2BC18, H2BC21, H2BC26, H3-3A, H3-4, H3C13, H3C15, H4C14, HAND2, HAO2, HAPLN2, HAX1, HCN3, HCRTR1, HDAC1, HDAC10, HDGF, HECTD3, HELT, HENMT1, HEYL, HFM1, HHAT, HHIPL2, HIPK1, HIVEP3, HJV, HLX, HMBOX1, HMCN1, HMGB2, HMGB4, HMGCL, HMGCS2, HMGN2, HNRNPCL1, HNRNPCL2, HNRNPCL3, HNRNPCL4, HNRNPR, HOOK1, HORMAD1, HP1BP3, HPCA, HPCAL4, HPDL, HPF1, HPGD, HR, HRNR, HS2ST1, HSD11B1, HSD17B7, HSD3B1, HSD3B2, HSPA6, HSPB7, HSPG2, HTR1D, HTR6, HYDIN, HYI, IARS2, IBA57, ID3, IER5, IFFO2, IFI16, IFI44, IFI44L, IFI6, IFNLR1, IFT25, IGFN1, IGSF21, IGSF3, IGSF8, IGSF9, IKBKE, IL10, IL12RB2, IL17REL, IL19, IL20, IL22RA1, IL23R, IL24, IL6R, ILDR2, ILF2, INAVA, ING2, INKA2, INPP5B, INSL5, INSRR, INTS10, INTS3, INTS7, INTS9, IPO13, IPO9, IQCC, IQGAP3, IRF2, IRF6, ISG20L2, ITGA10, ITGB3BP, ITLN1, ITLN2, ITPKB, IVL, IVNS1ABP, JAK1, JMJD4, JTB, JUN, KANK4, KAZN, KCNA10, KCNA2, KCNA3, KCNC4, KCND3, KCNH1, KCNJ10, KCNJ9, KCNK2, KCNN3, KCNQ4, KCNT2, KCTD3, KCTD9, KDF1, KDM1A, KDM4A, KDM5B, KHDC4, KHDRBS1, KIAA0040, KIAA0319L, KIAA1614, KIAA2013, KIF13B, KIF14, KIF17, KIF21B, KIF2C, KIFAP3, KIRREL1, KISS1, KLF17, KLHDC7A, KLHDC7B, KLHDC8A, KLHDC9, KLHL12, KLHL20, KLHL27, KLKB1, KNCN, KPLCE, KPNA6, KPRP, KRTCAP2, KTI12, KYAT3, L1TD1, LACTBL1, LAD1, LAMB3, LAMC1, LAMC2, LAMTOR2, LAMTOR5, LAPTM5, LAX1, LBR, LCE1A, LCE1B, LCE1C, LCE1D, LCE1E, LCE1F, LCE2A, LCE2B, LCE2C, LCE2D, LCE3A, LCE3B, LCE3C, LCE3D, LCE3E, LCE4A, LCE5A, LCE6A, LCK, LDLRAD1, LDLRAD2, LDLRAP1, LEFTY1, LEFTY2, LELP1, LEMD1, LENEP, LEPR, LEPROT, LEPROTL1, LGI3, LGR6, LHX4, LHX8, LHX9, LIN28A, LIN9, LINGO4, LIX1L, LMF2, LMNA, LMO4, LMOD1, LMX1A, LOXL2, LPAR3, LPGAT1, LPL, LRIF1, LRIG2, LRP2BP, LRP8, LRRC38, LRRC39, LRRC40, LRRC41, LRRC42, LRRC52, LRRC7, LRRC71, LRRC8B, LRRC8C, LRRC8D, LRRIQ3, LRRN2, LSM10, LTAP1, LURAP1, LUZP1, LY9, LYPLA2, LYPLAL1, LYSMD1, LZTS1, MAB21L3, MACF1, MACO1, MAEL, MAGI3, MAGOH, MAN1A2, MAN1C1, MANEAL, MAP3K6, MAP7D1, MAPK11, MAPK12, MAPK8IP2, MAPKAPK2, MARCKSL1, MARK1, MAST2, MATN1, MBOAT4, MCL1, MCOLN2, MCOLN3, MDM4, MEAF6, MECR, MED18, MED8, MEF2D, METTL13, METTL18, METTL25B, MEX3A, MFAP2, MFAP3L, MFN2, MFSD2A, MGST3, MIA3, MICOS10, MICOS10-NBL1, MICU3, MIER1, MIGA1, MIIP, MINDY1, MIOX, MIXL1, MKNK1, MLC1, MLLT11, MMACHC, MNDA, MNMIP1, MOB3C, MOV10, MOV10L1, MPC2, MPL, MPZ, MPZL1, MR1, MROH7, MROH9, MRPL24, MRPL37, MRPL55, MRPL9, MRPS14, MRPS15, MRPS21, MRTO4, MSH4, MSR1, MSTO1, MTF1, MTF2, MTFR1L, MTHFR, MTMR11, MTMR7, MTNR1A, MTUS1, MTX1, MUC1, MUL1, MUTYH, MYBPH, MYBPHL, MYCBP, MYCL, MYOC, MYOG, MYOM3, MYSM1, NAALADL2, NASP, NAT1, NAT2, NAV1, NAXE, NBL1, NBPF1, NBPF10, NBPF11, NBPF12, NBPF14, NBPF15, NBPF20, NBPF3, NBPF4, NBPF6, NBPF8, NBPF9, NCAPH2, NCDN, NCF2, NCMAP, NCSTN, NDC1, NDUFS2, NDUFS5, NECAP2, NECTIN4, NEFL, NEFM, NEGR1, NEIL3, NEK1, NEK2, NEK7, NENF, NES, NEXN, NFASC, NFIA, NFYC, NGF, NHLH1, NHLH2, NHSL3, NIBAN1, NIPAL3, NIT1, NKAIN1, NKX2-6, NKX3-1, NME7, NMNAT2, NOS1AP, NOTCH2, NPHS2, NPL, NPM2, NPPA, NPPB, NPR1, NR0B2, NR1I3, NR5A2, NRAS, NRDC, NRG1, NSL1, NSUN4, NT5C1A, NTMT2, NTNG1, NTRK1, NUAK2, NUCKS1, NUDC, NUDT17, NUDT18, NUDT4B, NUF2, NUGGC, NUP133, NUP210L, NVL, OAZ3, OBSCN, ODF2L, ODR4, OLFM3, OLFML2B, OLFML3, OMA1, OPRD1, OPTC, OR10J1, OR10J5, OR10K1, OR10K2, OR10R2, OR10T2, OR10X1, OR10Z1, OR6K2, OR6K3, OR6K6, OR6N1, OR6N2, OR6P1, OR6Y1, ORC1, OSBPL9, OSCP1, OTUD3, OTUD7B, OVGP1, OXCT2, P3H1, PABPC4, PACC1, PADI1, PADI2, PADI3, PADI4, PADI6, PAFAH2, PALLD, PALMD, PANX2, PAPPA2, PAQR6, PAQR7, PARP1, PARS2, PATJ, PAX7, PBK, PBX1, PBXIP1, PCM1, PCP4L1, PCSK9, PDC, PDE4B, PDE4DIP, PDGFRL, PDIK1L, PDLIM2, PDLIM3, PDPN, PDZK1, PDZK1IP1, PEA15, PEAR1, PEBP4, PEF1, PEX11B, PEX19, PFDN2, PFKFB2, PGBD5, PGLYRP3, PGLYRP4, PGM1, PHACTR4, PHC2, PHGDH, PHLDA3, PHTF1, PHYHIP, PI4KB, PIAS3, PIGC, PIGK, PIGM, PIGR, PIGV, PIK3C2B, PIK3R3, PIM3, PINK1, PIP5K1A, PITHD1, PIWIL2, PKLR, PKN2, PKP1, PLA2G2A, PLA2G2C, PLA2G2D, PLA2G2E, PLA2G2F, PLA2G4A, PLA2G5, PLEKHA6, PLEKHM2, PLEKHO1, PLK3, PLOD1, PLPP3, PLPPR4, PLPPR5, PLXNA2, PLXNB2, PM20D1, PMF1, PMF1-BGLAP, PMVK, PNMA2, PNOC, PNRC2, PODN, POGK, POGZ, POLR3C, POLR3D, POLR3GL, POMGNT1, POU2F1, POU3F1, POU5F1B, PPCS, PPFIA4, PPIAL4A, PPIAL4C, PPIAL4D, PPIAL4E, PPIAL4G, PPIE, PPIH, PPM1J, PPOX, PPP1R12B, PPP1R15B, PPP1R8, PPP2CB, PPP2R2A, PPP2R5A, PPP3CC, PPP6R2, PPT1, PRAMEF1, PRAMEF10, PRAMEF11, PRAMEF12, PRAMEF13, PRAMEF14, PRAMEF15, PRAMEF17, PRAMEF18, PRAMEF19, PRAMEF2, PRAMEF20, PRAMEF22, PRAMEF25, PRAMEF26, PRAMEF27, PRAMEF33, PRAMEF4, PRAMEF5, PRAMEF6, PRAMEF7, PRAMEF8, PRCC, PRDM2, PRDX1, PRDX6, PRELP, PRG4, PRIMPOL, PRKAA2, PRKAB2, PRKACB, PRMT6, PROK1, PROX1, PRPF3, PRPF38A, PRPF38B, PRR9, PRRC2C, PRRX1, PRSS38, PRUNE1, PSD3, PSEN2, PSMA5, PSMB2, PSMB4, PSMD4, PSRC1, PTAFR, PTBP2, PTCH2, PTGER3, PTGFR, PTGFRN, PTGS2, PTK2B, PTP4A2, PTPN14, PTPN22, PTPN7, PTPRC, PTPRF, PTPRU, PUM1, PURG, PYCR2, PYGO2, PYHIN1, QSOX1, R3HCC1, RAB13, RAB25, RAB29, RAB3B, RAB3GAP2, RAB42, RAB4A, RAB7B, RABGAP1L, RABGGTB, RABIF, RABL2B, RAD54L, RALGPS2, RAP1A, RAP1GAP, RASAL2, RASSF5, RAVER2, RBBP4, RBBP5, RBM15, RBM8A, RBMXL1, RBPMS, RC3H1, RCAN3, RCC1, RCC2, RCOR3, RCSD1, RD3, REEP4, REG4, REN, RFX5, RGL1, RGS1, RGS13, RGS16, RGS18, RGS2, RGS21, RGS4, RGS5, RGS8, RGSL1, RHBDL2, RHBG, RHCE, RHD, RHEX, RHOBTB2, RHOC, RHOU, RIIAD1, RIMKLA, RIMS3, RIT1, RLF, RNASEL, RNF11, RNF115, RNF186, RNF187, RNF19B, RNF2, RNF220, RNPC3, RNPEP, RO60, ROR1, RORC, RPA2, RPAP2, RPE65, RPF1, RPL11, RPL5, RPRD2, RPS27, RPS6KA1, RPS6KC1, RPS8, RPTN, RRAGC, RRP15, RSBN1, RSPO1, RSRP1, RTCA, RUMY1, RUMY2, RUMY3, RUMY4, RUNX3, RUSC1, RWDD3, RWDD4, RXFP4, RXRG, S100A1, S100A10, S100A11, S100A12, S100A13, S100A14, S100A16, S100A2, S100A3, S100A4, S100A5, S100A6, S100A7, S100A7A, S100A8, S100A9, S100PBP, S1PR1, SAMD13, SAP30, SARAF, SASS6, SBF1, SCAMP3, SCARA3, SCARA5, SCMH1, SCNM1, SCO2, SCP2, SCRG1, SCYL3, SDC3, SDE2, SDHB, SDHC, SEC16B, SEC22B, SELE, SELENBP1, SELENON, SELENOO, SELL, SELP, SEMA4A, SEMA6C, SERBP1, SERINC2, SERPINC1, SERTAD4, SESN2, SETDB1, SETSIP, SF3A3, SF3B4, SFN, SFPQ, SFT2D2, SFTPC, SGIP1, SH2D1B, SH2D2A, SH2D4A, SH2D5, SH3BGRL3, SH3GLB1, SH3RF1, SHANK3, SHC1, SHCBP1L, SHE, SHISA4, SHISAL2A, SIKE1, SLAMF1, SLAMF6, SLAMF7, SLAMF8, SLAMF9, SLC16A1, SLC16A4, SLC18A1, SLC19A2, SLC1A7, SLC22A15, SLC25A24, SLC25A34, SLC25A37, SLC25A4, SLC25A44, SLC26A9, SLC27A3, SLC2A1, SLC30A1, SLC30A10, SLC30A2, SLC30A7, SLC35A3, SLC35D1, SLC39A1, SLC39A14, SLC41A1, SLC44A3, SLC44A5, SLC45A3, SLC50A1, SLC5A9, SLC60A1, SLC66A1, SLC6A17, SLC6A9, SLC71A1, SLC7A2, SLC9A1, SLC9C2, SLFNL1, SMAP2, SMCP, SMG5, SMG7, SMIM12, SMIM18, SMPDL3B, SMYD2, SNAP47, SNAPIN, SNIP1, SNRNP40, SNRPE, SNX25, SNX27, SNX7, SOAT1, SORBS2, SORBS3, SORT1, SOX13, SPAG17, SPATA1, SPATA17, SPATA21, SPATA4, SPATA45, SPATA46, SPATA6, SPCS3, SPEN, SPOCD1, SPOCK3, SPRR1A, SPRR1B, SPRR2A, SPRR2B, SPRR2D, SPRR2E, SPRR2F, SPRR2G, SPRR3, SPRR4, SPRTN, SPTA1, SRARP, SRGAP2, SRGAP2B, SRGAP2C, SRP9, SRRM1, SRSF10, SRSF11, SRSF4, SSBP3, SSR2, SSX2IP, ST3GAL3, ST6GALNAC3, ST6GALNAC5, ST7L, STC1, STIL, STK40, STMN1, STMN4, STOX2, STPG1, STRIP1, STUM, STX12, STX6, STXBP3, SUCO, SUSD4, SV2A, SVBP, SWT1, SYCE3, SYCP1, SYDE2, SYF2, SYNC, SYPL2, SYT11, SYT14, SYT2, SYT6, SYTL1, SZRD1, SZT2, TACSTD2, TADA1, TAF12, TAF13, TAF1A, TAF5L, TAFA3, TAFA5, TAGLN2, TAL1, TARS2, TAS1R2, TATDN3, TBX15, TBX19, TCEA3, TCEANC2, TCHH, TCHHL1, TDRD10, TDRD5, TDRKH, TEDDM1, TEKT2, TENM3, TENT5B, TENT5C, TESK2, TEX15, TEX35, TEX38, TEX46, TFAP2E, TGFB2, TGFBR3, THBS3, THEM4, THEM5, THEMIS2, THRAP3, TIE1, TIMM17A, TINAGL1, TIPE2, TIPRL, TLCD4, TLCD4-RWDD3, TLL1, TLR3, TLR5, TM2D1, TMCC2, TMCO1, TMCO2, TMCO4, TMED5, TMEM125, TMEM167B, TMEM183A, TMEM200B, TMEM222, TMEM234, TMEM35B, TMEM39B, TMEM50A, TMEM51, TMEM53, TMEM54, TMEM59, TMEM61, TMEM63A, TMEM69, TMEM79, TMEM81, TMEM82, TMEM9, TMIGD3, TMOD4, TNFAIP8L2-SCNM1, TNFRSF10A, TNFRSF10B, TNFRSF10C, TNFRSF10D, TNFRSF1B, TNFRSF8, TNFSF18, TNFSF4, TNN, TNNI1, TNNI3K, TNNT2, TNR, TOE1, TOMM40L, TOR1AIP1, TOR1AIP2, TOR3A, TP53BP2, TPM3, TPR, TRABD, TRABD2B, TRAF3IP3, TRAF5, TRAPPC11, TRAPPC3, TRIM11, TRIM17, TRIM33, TRIM35, TRIM45, TRIM46, TRIM62, TRIM63, TRIM67, TRIML1, TRIML2, TRIT1, TRMT13, TRMT1L, TRNAU1AP, TRNP1, TSACC, TSEN15, TSHB, TSLIG1, TSNAX, TSPAN1, TSPAN2, TSSK3, TSTD1, TTC13, TTC22, TTC24, TTC39A, TTC4, TTF2, TTLL7, TUBGCP6, TUFT1, TUSC3, TUT4, TXLNA, TXNDC12, TXNIP, TYMP, TYW3, UAP1, UBAP2L, UBE2Q1, UBE2T, UBE2U, UBL4B, UBQLN4, UBR4, UBXN10, UBXN11, UBXN8, UCHL5, UCK2, UFC1, UFSP2, UHMK1, UQCRH, UQCRHL, URB2, UROD, USF1, USH2A, USP1, USP21, USP24, USP33, USP48, UTP11, UTP25, VAMP4, VANGL1, VANGL2, VASH2, VAV3, VCAM1, VEGFC, VHLL, VPS13D, VPS37A, VPS45, VPS72, VSIG8, VTCN1, VWA5B1, WARS2, WASF2, WDR17, WDR26, WDR3, WDR47, WDR77, WDTC1, WLS, WNT2B, WNT3A, WNT4, WNT9A, WRN, WWC2, XCL1, XCL2, XKR8, XPO7, XPR1, YARS1, YBX1, YIPF1, YOD1, YRDC, YTHDF2, YY1AP1, ZBED4, ZBED6, ZBTB17, ZBTB37, ZBTB40, ZBTB41, ZBTB7B, ZBTB8A, ZBTB8B, ZC3H11A, ZC3H12A, ZCCHC17, ZDHHC18, ZDHHC2, ZFP42, ZFP69, ZFP69B, ZFYVE9, ZMPSTE24, ZMYM1, ZMYM4, ZMYM6, ZMYND12, ZNF281, ZNF326, ZNF362, ZNF395, ZNF436, ZNF593, ZNF644, ZNF648, ZNF678, ZNF683, ZNF684, ZNF687, ZNF691, ZNF697, ZNHIT6, ZRANB2, ZSCAN20, ZSWIM5, ZYG11A, ZYG11B, ZZZ3

Column: mmc2.xlsx-Supp_Table_1-Unnamed_24
Caption: Supplementary material Additional tables comprising significant genes from the different analyses
Genes (58): AKAP9, ANKIB1, ANO3, ARHGEF39, ASB4, BBOX1, BCAT1, BET1, CA9, CALCR, CASD1, CCDC107, CCDC34, CD72, CDK6, CIMIP2B, COL1A2, CYP51A1, DLX5, DLX6, DNAI7, DYNC1I1, ERVW-1, ETFRF1, FAM133B, FIBIN, GATAD1, GNG11, GNGT1, HEPACAM2, IRAG2, KRAS, KRIT1, LGR4, LMNTD1, LRRD1, PDK4, PEG10, PEX1, PON1, PON2, PON3, PPP1R9A, RBM48, RUSC2, SAMD9, SAMD9L, SEM1, SGCE, SIT1, SLC25A13, SLC5A12, TESK1, TFPI2, TLN1, TPM2, UNC13B, VPS50

Column: mmc2.xlsx-Supp_Table_1-Unnamed_25
Caption: Supplementary material Additional tables comprising significant genes from the different analyses
Genes (684): AADAT, AAR2, ABHD12, ABHD16B, ACAD8, ACOT8, ACSL1, ACSS1, ACSS2, ACTL10, ACTR5, ADA, ADAM29, ADAM33, ADAMTS1, ADAMTS5, ADIG, ADISSP, ADNP, ADRA1D, ADRM1, AGA, AHCY, ANGPT4, ANKEF1, ANKRD37, ANKRD60, AP5S1, APCDD1L, APMAP, APP, ARFGAP1, ARFGEF2, ARFRP1, ARHGAP40, ASB5, ASIP, ASXL1, ATP5F1E, ATP5PF, ATP9A, ATRN, AURKA, AVP, B3GAT1, B4GALT5, BACH1, BAGE, BAGE3, BAGE4, BANF2, BCAS1, BCAS4, BCL2L1, BFSP1, BHLHE23, BIRC7, BLCAP, BMP2, BMP7, BPI, BPIFA1, BPIFA2, BPIFA3, BPIFB1, BPIFB2, BPIFB3, BPIFB4, BPIFB6, BTBD3, BTG3, C20orf141, C20orf144, C20orf173, C20orf202, C20orf203, C20orf204, C20orf96, C21orf140, C21orf91, CABLES2, CASP3, CASS4, CBFA2T2, CBLN4, CBS, CCDC110, CCM2L, CCN5, CCT8, CD40, CD93, CDC25B, CDH22, CDH26, CDH4, CDK5RAP1, CDKN2AIP, CDS2, CEBPB, CENPB, CENPU, CEP250, CEP44, CFAP61, CFAP96, CFAP97, CHD6, CHGB, CHMP4B, CHODL, CHRNA4, CIMIP1, CLDN17, CLDN22, CLDN24, CLDN8, CNBD2, CNST, COL20A1, COL9A3, COMMD7, COX4I2, CPNE1, CPXM1, CRLS1, CRNKL1, CRYAA, CSE1L, CSNK2A1, CST1, CST11, CST2, CST3, CST4, CST5, CST7, CST8, CST9, CST9L, CSTF1, CSTL1, CTCFL, CTNNBL1, CTSA, CTSZ, CXADR, CYP24A1, CYP4V2, CYYR1, DBNDD2, DCTD, DDRGK1, DDX27, DEFB115, DEFB116, DEFB118, DEFB119, DEFB121, DEFB123, DEFB124, DEFB125, DEFB126, DEFB127, DEFB128, DEFB129, DEFB132, DHX35, DIDO1, DLGAP4, DNAAF9, DNAJC5, DNMT3B, DNTTIP1, DOK5, DPM1, DSN1, DSTN, DTD1, DUSP15, DUX4, DYNLRB1, DZANK1, E2F1, EBF4, EDEM2, EDN3, EEF1A2, EIF2S2, EIF6, ELMO2, EMILIN3, ENPP6, ENTPD6, EPB41L1, EPPIN, EPPIN-WFDC6, ERGIC3, ESF1, EYA2, F11, FAM110A, FAM149A, FAM209A, FAM209B, FAM217B, FASTKD5, FAT1, FBXO8, FERMT1, FHIT, FITM2, FKBP1A, FLRT3, FNDC11, FOXA2, FOXS1, FRG1, FRG2, GABPA, GALNT7, GALNTL6, GATA5, GATD3, GCNT7, GDAP1L1, GDF5, GFRA4, GGT7, GGTLC1, GHRH, GID8, GINS1, GLB1L2, GLB1L3, GLRA3, GMEB2, GNAS, GNRH2, GPCPD1, GPM6A, GRIK1, GSS, GTSF1L, GZF1, HAND2, HAO1, HCK, HELT, HELZ2, HEMK2, HM13, HMGB2, HNF4A, HPGD, HRH3, HSPA12B, HSPA13, ICOSLG, ID1, IDH3B, IFT52, IGSF9B, ING2, INSM1, IRF2, ISM1, ITCH, ITPA, JAG1, JAM2, JAM3, JPH2, KAT14, KCNB1, KCNG1, KCNK15, KCNQ2, KCNS1, KIAA1755, KIF16B, KIF26B, KIF3B, KIZ, KLKB1, KRTAP11-1, KRTAP13-1, KRTAP13-2, KRTAP13-3, KRTAP13-4, KRTAP15-1, KRTAP19-1, KRTAP19-2, KRTAP19-3, KRTAP19-4, KRTAP19-5, KRTAP19-6, KRTAP19-7, KRTAP19-8, KRTAP20-1, KRTAP20-2, KRTAP20-3, KRTAP20-4, KRTAP21-1, KRTAP21-2, KRTAP21-3, KRTAP22-1, KRTAP22-2, KRTAP23-1, KRTAP24-1, KRTAP25-1, KRTAP26-1, KRTAP27-1, KRTAP6-1, KRTAP6-2, KRTAP6-3, KRTAP7-1, KRTAP8-1, L3MBTL1, LAMA5, LAMP5, LBP, LIME1, LIPI, LKAAEAR1, LOC102723475, LOC102724428, LOC102724594, LOC102724652, LPIN3, LRMDA, LRP2BP, LRRN4, LSM14B, LTN1, LZTS3, MACROD2, MAFB, MANBAL, MAP1LC3A, MAP3K7CL, MAPRE1, MATN4, MAVS, MC3R, MCM8, MFAP3L, MGME1, MIMS2, MKKS, MMP24, MMP24OS, MMP9, MOCS3, MRGBP, MROH8, MRPL39, MRPS26, MTCL2, MTG2, MTNR1A, MYBL2, MYH7B, MYL9, MYLK2, MYT1, NAA20, NAALADL2, NANP, NAPB, NCAM2, NCAPD3, NCOA3, NCOA5, NCOA6, NDRG3, NDUFAF5, NECAB3, NEIL3, NELFCD, NEURL2, NFATC2, NFS1, NINL, NKAIN4, NKX2-2, NKX2-4, NNAT, NOL4L, NOP56, NPBWR2, NPEPL1, NRIP1, NRSN2, NSFL1C, NTM, NTSR1, NXT1, OCSTAMP, OGFR, OPCML, OPRL1, OSBPL2, OSER1, OTOR, OVOL2, OXT, PABPC1L, PAK5, PANK2, PARD6B, PAX1, PCED1A, PCIF1, PCK1, PCMTD2, PCNA, PCSK2, PDLIM3, PDRG1, PDYN, PEDS1, PEDS1-UBE2V1, PET117, PFDN4, PHACTR3, PHF20, PI3, PIGT, PIGU, PKIG, PLAGL2, PLCB1, PLCB4, PLCG1, PLTP, PMEPA1, POFUT1, POLR3F, POTED, PPDPF, PPP1R16B, PPP1R3D, PRELID3B, PREX1, PRIMPOL, PRND, PRNP, PROCR, PROKR2, PRPF6, PSMA7, PSMF1, PTGIS, PTK6, PTPN1, PTPRA, PTPRT, PWP2, PXMP4, PYGB, R3HDML, RAB22A, RAB5IF, RAD21L1, RAE1, RALGAPA2, RALGAPB, RALY, RASSF2, RBBP8NL, RBBP9, RBCK1, RBL1, RBM11, RBM12, RBM38, RBM39, RBPJL, REM1, RGS19, RIMS4, RIN2, RIPOR3, RNF114, RNF24, ROMO1, RPN2, RPRD1B, RPS21, RRBP1, RSPO4, RTEL1, RTF2, RWDD2B, RWDD4, SACK1C, SACK1D, SALL4, SAMD10, SAMHD1, SAMSN1, SAP30, SCAND1, SCCPDH, SCP2D1, SCRG1, SCRT2, SDC4, SDCBP2, SEC23B, SEL1L2, SEMG1, SEMG2, SERINC3, SGK2, SHLD1, SIGLEC1, SIK1, SIRPA, SIRPB1, SIRPB2, SIRPD, SIRPG, SLA2, SLC12A5, SLC13A3, SLC17A9, SLC23A2, SLC24A3, SLC25A4, SLC2A10, SLC2A4RG, SLC32A1, SLC35H1, SLC4A11, SLC52A3, SLC9A8, SLCO4A1, SLPI, SLX4IP, SMIM11, SMIM26, SMOX, SMYD3, SNAI1, SNAP25, SNPH, SNRPB, SNRPB2, SNTA1, SNX21, SNX25, SNX5, SORBS2, SOX12, SOX18, SPAG4, SPATA19, SPATA2, SPATA25, SPATA4, SPCS3, SPEF1, SPINT3, SPINT4, SPO11, SPTLC3, SRC, SRMS, SRSF6, SRXN1, SS18L1, SSTR4, STAU1, STK35, STK4, STMN3, STOX2, STX16, SULF2, SUN5, SYCP2, SYNDIG1, SYS1, TAF4, TASP1, TBC1D20, TCEA2, TCF15, TCFL5, TENM3, TFAP2C, TFB2M, TGIF2, TGIF2-RAB5IF, TGM2, TGM3, TGM6, THBD, THYN1, TLDC2, TLR3, TM9SF4, TMC2, TMEM230, TMEM239, TMEM74B, TMPRSS15, TMX4, TNFRSF6B, TNNC2, TOMM34, TOP1, TOX2, TP53INP2, TP53RK, TP53TG5, TPD52L2, TPTE, TPX2, TRAPPC11, TRIB3, TRIML1, TRIML2, TRMT6, TRPC4AP, TSHZ2, TTI1, TTLL9, TTPAL, TUBB1, U2AF1, UBE2C, UBE2V1, UBOX5, UCKL1, UFSP2, UQCC1, USP16, USP25, VAPB, VEGFC, VPS16, VPS26B, VSTM2L, VSX1, WDR17, WFDC10A, WFDC10B, WFDC11, WFDC12, WFDC13, WFDC2, WFDC3, WFDC5, WFDC6, WFDC8, WFDC9, WWC2, XKR7, XRN2, YTHDF1, YWHAB, ZBP1, ZBTB46, ZCCHC3, ZFP42, ZFP64, ZGPAT, ZHX3, ZMYND8, ZNF133, ZNF217, ZNF334, ZNF335, ZNF337, ZNF341, ZNF343, ZNF512B, ZNF831, ZNFX1, ZSWIM1, ZSWIM3
